Paper: PMC11762318
Gene lists read by software from the paper's tables and supplementary files (Rummagene). Names were converted to human gene symbols, whatever the organism studied; row order is not kept.

Column: 41467_2025_56085_MOESM4_ESM.xlsx-CHD6_AP-MS_Hits-GENE
Genes (543): SNRNP70 ZBED1 DHX29 SRSF4 TCEA1 RPL10A ILF3 AGPAT1 CBLN1 KRT73 H2BC11 RPL21 DSG1 RPS13 C1R RPL14 DDX17 IGF2BP1 SKP1 BRD2 HSP90AA1 GC MYH9 EIF5B SBDS SF1 TPM3 GYPC H2BC12 ITGB1BP1 DNAJB1 KRT6A THRAP3 TPD52L1 HAT1 KRT78 DSP CACYBP QRICH2 CYRIB RPS20 LRRC10B PRPF8 PA2G4 TOP1 H2BC18 GTPBP2 EEA1 PSMA1 MBIP PHGDH HNRNPAB PRDX2 KRT4 FBLL1 RPL19 HNRNPCL4 ANXA6 SHANK1 RPL28 ZRANB2 NUCLEOLIN PCBP1 RUVBL1 LDHA SRP14 EWSR1 HNRNPL RPLP2 CSTA SSB COIL SRP9 KRT14 RBMX WDR87 MPP1 RPS3A DDX3X ALB DAZAP1 SPRR3 PKN2 KRT19 CSE1L CTSD RLIG1 RICTOR VIRMA MAIP1 IPO7 BLMH TMEM171 DDX1 PES1 RPS23 CCDC169 RANBP2 KRT77 RPL35A ENO1 RPS21 DIS3 TUBA1C HMGA1 DDX21 RPS14 ALOX12 PCDHB4 FRG1 HSPD1 TCEA2 KRT80 MAGEB1 U2AF2 SRRT PTPRQ SERPING1 ARL6IP4 RPL35 TOP2B RNF213 MAST4 CDC45 UHRF1 HMGB2 DDX5 PALMD NPM1 YTHDF2 SLC22A5 RPL27A CBX3 AZGP1 SNRPB S100A8 XPO5 DNAJC7 RBMXL1 ZNF106 DIP2C RPL18A BUB3 LUC7L3 KRT6B MAP3K19 KRT72 SNRPD1 ANXA2 CCT8 RPL3 PIP DOCK5 PTPMT1 H1-2 CAT CDY2A KRT9 KPNA4 SNU13 GRK4 MASP1 CWF19L2 LUC7L GGCT DEK RPS4X TCOF1 KRT16 RPSA ZC3H15 RAB3C MATR3 ZNF787 HSPA5 TEX14 RPS6 RPS7 CFL1 RCC1 RPS5 ANP32E FAU HDGF FKBP4 CDC73 GM2A NDUFS2 CNBP KRT2 SHROOM3 API5 C1QB POU3F1 GREB1L PTBP1 IWS1 ARG1 HNRNPA0 KRT18 SMARCA1 C3 CST6 XRCC5 RACK1 SET UBR7 HDGFL2 RBM4B H3C13 SON MUCL1 DDX46 PARP1 LILRA1 KEAP1 PNO1 OCLN PBRM1 ZNF512 MYBL1 NOP2 YWHAZ PRKDC DNAJA2 HMGN1 SBSN IFI35 C11orf98 RPS9 SPRR2G MARCHF7 CD2BP2 GTF3C4 EIF1AY TMEM116 ZNF317 ESRP1 PHF5A TTR KHSRP RIT2 UBLCP1 FGF18 SH2D3A S100A11 RPL5 SNAP47 NONO RTF1 IDS SRSF7 MCM3 TARDBP RBM26 SNRPD3 HSPA8 RPL6 EIF5A KLB EIF2S3 KPNA2 VIM FGD6 RPL31 S100A14 HAPLN3 RPL32 EIF4A1 RAN GNB2 BICRA RNH1 RPS27 HNRNPA1 FGB F11 RBBP7 SUPT16H IL1RAP ZPR1 TMEM132A RPL11 HNRNPA2B1 KLKB1 RPS15A ELAVL1 PPP1CC RTCB EEF1G DHX9 SOST PCLO RPL7 SSRP1 SENP3 SPRR2E EIF5AL1 YWHAQ H1-10 PRDX6 ALDOA SHOC2 RPS3 MIF FBL HNRNPM KPNA3 SND1 HNRNPH1 RPL26 PKP1 H3-7 IGSF22 GAL3ST2 RNF40 DSC3 HSP90AB1 PRMT1 TXN APEX1 DAPK3 EFTUD2 NRROS ASPM KIAA1549L NUMA1 POLR2H CKB RPL30 EIF4H RPL27 FABP5 DKC1 DPF2 GTF2I BLZF1 TGM1 SRSF1 RNF212B IGDCC4 EML6 APOA1 EMC2 RPL18 SPTBN4 PCBP2 KRT27 CHD6 SMARCC1 NCK2 MRPS2 RFX4 TGM3 FEN1 AMZ1 HMGB1 HNRNPD TUBB GABRA5 EIF4A2 KRT1 A2ML1 S100A9 NSUN2 MKI67 PHF6 ADAMTS15 KRT10 RPL15 EIF1 KRT17 RPS16 KHDRBS1 LGALS7 NOVA2 RPS27A HSPA1A DRC8 RPL12 KRT6C STAU2 TUBA3C FLG2 ILF2 RSL1D1 ZC3HAV1 NOP56 RPS18 TOP2A CALML5 HRNR PLG H1-0 TKT ANP32A FN1 PPIA RPL29 HNRNPDL MAGT1 CPAP H1-3 DNAJC8 OR2T7 HNRNPU PKM ARID3C CDC37 WDR43 RPS2 NAA10 VPS13A HDX RBM4 CPNE9 JUP CREG2 ZNF598 LUC7L2 EEF2 SFPQ H1-4 G3BP1 S100A16 RPS8 BLM YWHAE GATAD2B KRT5 RBBP4 ACTB TBCEL RASSF1 MED12 CDSN HNRNPA3 PSMD2 ZC3H18 MCM5 HNRNPC MYBBP1A PFN1 RUVBL2 RCC2 KRT13 RAB1B RPL9 DSC1 KPRP SRI RPL23 DNAJA1 DHX38 MAPKAPK2 RNPS1 TECPR2 GAPDH SERPINB3 GSDMA FASN DUT ZBTB33 HNRNPR RPS27L YBX1 LMNA RPL8 TNS4 RPL34 FUS NACA EBNA1BP2 RPL7A CHD4 DDX39A ACCS VDAC2 NCAPH KRT71 LYAR PGLYRP3 RPS10 CGGBP1 RTF2 RPL4 SERBP1 TRIM28 SSTR3 ZNF37A CCDC141 PSD4 PCDH9 RPS11 STIP1 CBX5 NOLC1 RPS19 ANXA1 NRXN1 KPLCE TUBA1B ALOX12B CEP44 RPL23A FER FUBP1 TEX55 RRP1 H2AZ1 RPA1 ATR REPIN1 MYO9A CWC15 ZNF326 WDR5 PCDH18 RPL13A XRCC6 H4C1 CASP14 DCD SYCP1 FLG HNRNPK PRPF6 HMGB3 CHD8 FHL1 FGG SUMO4 UBTF RPL36 RPL17 PRDX1 ALDH9A1 SLC12A7 SERPINB12 RPL13 HSPB1 RPS25 MACROH2A2
